Paper: PMC8057276
Source: Rummagene, which extracts columns of genes from supplementary tables. Genes are given as human symbols even where the study used another organism, and not in the table's order.

Column: oncotarget-12-726-s002.docx-0-COSMIC_Gene_Symbol
Genes (157): SDHA, WT1, BRCA2, IDH1, CRLF2, FBXW7, FGFR1, KIT, CCND1, MEF2B, CDKN2A, MYCN, AKT3, ERBB2, ERBB3, ATR, SMARCB1, BRAF, RET, NF1, CTNNB1, RAC1, PDGFRA, AKT2, RHOA, STAG2, MPL, PTCH1, PTPN11, NQO1, DNMT3A, RUNX1, ERBB4, HRAS, FGFR2, GNAS, RHEB, SOS1, BTK, PIK3R1, MYD88, CDK4, EP300, NFE2L2, PPP2R1A, TSC1, PLCG2, ARID2, MAP2K4, ARID1A, ACVR1, IDH2, TSC2, STAT3, CNOT9, KRAS, NRAS, SETBP1, FGFR3, SH2B3, ABL1, EGFR, POLE, CEBPA, NTRK1, CXCR4, MED12, GNAQ, CTCF, PAK5, ASXL1, IL7R, RUNX1T1, TSHR, MAP2K2, MAPK1, ETV1, CDH1, DDR2, H3C2, RB1, CRNKL1, APC, RAF1, IRS2, SMARCA4, DNMT1, FOXL2, PIK3C2G, KMT2C, STK11, PTEN, MYC, GATA1, RXRA, SMAD4, BCOR, BCL6, ETV6, ESR1, DIS3, SMO, RIT1, FCGR2A, CREBBP, NPM1, DICER1, JAK2, B2M, TNFAIP3, EZH2, TP53, MAP2K1, XRCC1, JAK1, GNA11, XPO1, NF2, MSH6, BCL2L12, SRC, SF3B1, KEAP1, SPOP, CIC, RICTOR, MTOR, H3-3A, CCND3, ATM, ALK, CSF1R, PIK3CA, GRIN2A, FLT3, GSTP1, MET, JAK3, ARAF, U2AF1, AKT1, HNF1A, EPHA5, PAX5, CHEK2, AR, GATA2, VHL, CBL, ATRX, KDR, SRSF2, MLH1, CARD11, TET2, NOTCH1, FCGR3A
